Source: Rummagene, which extracts columns of genes from supplementary tables. Genes are given as human symbols even where the study used another organism, and not in the table's order.

Genes (5): CLC LGALS8 LGALS1 LGALS3 LGALS9
Column: ijms-18-02740.nxml--Gene
Caption: the function of the galectins involved in bone marrow (BM) microenvironment are summarized in **Table 1**  Sources and functions of the mains galectinsLGALS1LGALS3LGALS8LGALS9CLC

Paper: PMC5751341
